Paper: PMC12483651
Source: Rummagene, which extracts columns of genes from supplementary tables. Genes are given as human symbols even where the study used another organism, and not in the table's order.

Column: main.nxml-Table_3-Gene
Genes (11): ACACA, ACSL4, AIFM2, CD36, CD9, FABP5, FASN, GPX4, LDLR, SCARB1, SLC7A11

Column: main.nxml-Table_4-Ferroptosis_term_gene
Genes (10): ACSL1, ACSL3, ACSL4, ACSL5, ACSL6, ALOX15, ATG5, ATG7, CP, CYBB

Column: main.nxml-Table_4-Unnamed_1
Genes (10): FTH1, FTL, FTMT, GCLC, GCLM, GPX4, GSS, HMOX1, LPCAT3, MAP1LC3A

Column: main.nxml-Table_4-Unnamed_2
Genes (10): MAP1LC3B, MAP1LC3C, NCOA4, PCBP1, PCBP2, PRNP, SAT1, SAT2, SLC11A2, SLC39A14

Column: main.nxml-Table_4-Unnamed_3
Genes (10): SLC39A8, SLC3A2, SLC40A1, SLC7A11, STEAP3, TF, TFRC, TP53, VDAC2, VDAC3
